Source: Rummagene, which extracts columns of genes from supplementary tables. Genes are given as human symbols even where the study used another organism, and not in the table's order.

Genes (7): IL10 CCL2 IL13 IL11 IL6 IL1B IL9
Column: ijms-21-07038.nxml--Inflammatory_Proteins
Caption: repertoire of proteins known to be involved in skin inflammation, haemostasis and wound repair (**Table 2**)  Soluble factors in MSC-S related to wound healing [36,40,61,62]IL-1IL-8IL-10IL-6Tumour necrosis factor alpha (TNF)Leukemia inhibitory factor (LIF)IL-11MCP-1PGE2IL-9IL-13

Paper: PMC7583030
